Paper: PMC8411036
Source: Rummagene, which extracts columns of genes from supplementary tables. Genes are given as human symbols even where the study used another organism, and not in the table's order.

Column: rbab016_Supplementary_Data.docx-0-Abbreviation
Caption: Shanghai Macklin Scientific Co., Ltd, China. Morphology of both raw materials was shown in **Supplementary Fig. S1**  Click here for additional data file
Genes (10): VCAM1 IBSP BGLAP KDR FGF2 SPP1 NOS2 FLT1 MMP13 VEGFA

Column: rbab016_Supplementary_Data.docx-4-Unnamed_0
Caption: Shanghai Macklin Scientific Co., Ltd, China. Morphology of both raw materials was shown in **Supplementary Fig. S1**  Click here for additional data file
Genes (7): FGF2 VCAM1 NOS2 MMP13 FLT1 VEGFA KDR
